Paper: PMC9886283 (part 186 of 238)
Gene lists read by software from the paper's tables and supplementary files (Rummagene). Names were converted to human gene symbols, whatever the organism studied; row order is not kept.

Column: Table1.XLSX-target_module_dn_symbol-Unnamed_143
Caption: Click here for additional data file
Genes (2436): A2M AARS1 AATF ABCA3 ABCA5 ABCB4 ABCB9 ABCC3 ABCC8 ABCE1 ABCF3 ABHD18 ABHD8 ABI3BP ABL1 ABLIM3 ACAA1 ACACA ACAD10 ACAD8 ACADVL ACAN ACAT2 ACE ACHE ACIN1 ACKR4 ACOT11 ACOT9 ACP3 ACSL1 ACSL6 ACSM5 ACSS3 ACTB ACTR10 ACTR1B ACVR1 ACVRL1 ADAM10 ADAM11 ADAM22 ADAM30 ADAM9 ADAMTSL2 ADAP2 ADCY2 ADCY3 ADD1 ADD2 ADGRE5 ADGRF5 ADGRG2 ADGRL1 ADGRL4 ADH1A ADH5 ADM ADNP ADO ADORA1 ADSL ADTRP AFDN AFG3L2 AGFG1 AGO3 AGRN AIDA AIFM1 AIMP2 AIRIM AJAP1 AK1 AKAP11 AKAP7 AKR1B1 AKR7A2 AKR7A3 AKT1 AKT3 ALDH1A2 ALDH1L1 ALDH3A1 ALDH3B1 ALDOA ALG3 ALOXE3 ALPK1 ALPK3 AMD1 AMOTL2 AMPD1 AMT ANAPC1 ANAPC15 ANAPC5 ANG ANGEL1 ANGPT1 ANKMY1 ANKRA2 ANKRD17 ANKRD2 ANKRD6 ANO2 ANP32B ANXA1 ANXA3 ANXA5 ANXA7 AP1S2 AP2S1 AP3D1 AP3S1 AP4E1 AP4M1 AP5S1 AP5Z1 APAF1 APBB2 APEX1 APOBR APOD APP APRT APTX AQP4 ARAP1 ARAP2 ARF1 ARF5 ARFIP2 ARG1 ARG2 ARHGAP19 ARHGAP25 ARHGAP29 ARHGDIA ARID4B ARL1 ARL15 ARL6IP1 ARL6IP4 ARL6IP5 ARPC1A ARPP19 ARPP21 ART3 ARVCF ASCC3 ASF1B ASH2L ASL ASMTL ASPH ASPM ASTN1 ATAT1 ATF1 ATF6 ATF7IP2 ATM ATMIN ATOX1 ATP11B ATP1B3 ATP2A3 ATP5F1A ATP5F1D ATP5IF1 ATP5MC1 ATP5MF ATP6V0A1 ATP6V0B ATP6V0E1 ATP6V1D ATP7A ATR ATRAID ATRNL1 AURKA AURKAIP1 AUTS2 AVEN AXL B2M B3GAT3 B3GNT4 B4GALT4 B4GAT1 BABAM1 BACH2 BAD BAG1 BAG4 BANF1 BAP1 BARD1 BASP1 BAZ1A BAZ2A BBS10 BBS9 BBX BCAN BCAS3 BCAT1 BCL7B BCLAF1 BDH1 BEST1 BET1 BET1L BEX1 BHLHE41 BHMT2 BICDL1 BIN1 BIRC5 BLK BLTP1 BMERB1 BMI1 BMP5 BMS1 BNC1 BRD1 BRD3OS BRD7 BRD8 BRIX1 BRMS1 BRPF1 BRWD1 BTBD2 BTF3 BUB1 BUD23 BUD31 BYSL BZW1 C14orf132 C1GALT1 C1QBP C1R C1orf174 C2CD3 C3orf18 C3orf52 C5 C6orf62 CA4 CA5B CA8 CAB39 CACNA1A CACNA1C CACNB2 CACNG4 CAD CADM3 CADM4 CALCOCO1 CALCRL CALHM2 CALM3 CALML3 CALML4 CALU CALY CAMK1D CAMK1G CAMKK2 CAMLG CAMSAP2 CAMTA2 CANT1 CAP1 CAP2 CAPN10 CAPN11 CAPRIN1 CAPZA2 CAPZB CARD14 CARS2 CASC3 CASP10 CASP5 CASP7 CBFB CBLC CBR4 CBX1 CBX8 CCDC121 CCDC134 CCDC177 CCDC22 CCDC59 CCDC90B CCDC91 CCL16 CCL18 CCL23 CCN1 CCNB2 CCND1 CCND2 CCND3 CCNG1 CCNH CCNJL CCPG1 CCR1 CCS CCT3 CCT4 CCT5 CD151 CD180 CD200 CD209 CD2AP CD320 CD36 CD55 CD63 CD69 CD74 CD9 CDADC1 CDC123 CDC14B CDC25A CDC25B CDC25C CDC42BPA CDCA3 CDH1 CDH13 CDH15 CDH2 CDH20 CDH8 CDH9 CDIP1 CDIPT CDK1 CDK10 CDK2 CDK2AP1 CDK2AP2 CDK4 CDK5 CDK5RAP1 CDKN2C CDON CEBPB CEBPD CELSR3 CENPA CENPB CENPM CENPT CEP170 CEP55 CETN3 CFAP20 CFAP46 CFAP74 CFB CFLAR CH25H CHAC1 CHD1 CHD5 CHD8 CHEK1 CHEK2 CHERP CHGA CHI3L1 CHM CHMP1A CHMP1B CHMP4A CHMP5 CHMP7 CHPT1 CHST1 CHSY1 CHUK CINP CISH CIT CIZ1 CKAP5 CKB CKLF CKS1B CLASRP CLCN6 CLDN11 CLDN5 CLDN7 CLEC10A CLEC16A CLIC2 CLINT1 CLIP3 CLN3 CLN8 CLP1 CLPB CLSTN1 CLTC CLUH CMC2 CMPK1 CMTM6 CNIH1 CNKSR1 CNN2 CNNM2 CNR2 COA1 COA3 COCH COG2 COG4 COG5 COG7 COIL COL13A1 COL1A2 COL4A2 COL4A4 COL5A3 COLQ COMMD9 COMP COPB1 COPS4 COPS8 CORO1C CORT COTL1 COX10 COX15 COX17 COX4I1 COX5A COX6B1 COX8A CPA3 CPEB3 CPM CPNE3 CPQ CPSF6 CRADD CRELD2 CREM CRH CRK CRLF3 CRTAP CRY2 CRYBG2 CRYL1 CSF1R CSNK1A1 CSNK1D CSNK1G1 CSNK1G3 CSRNP2 CST3 CSTF2 CTC1 CTCF CTDNEP1 CTDSP1 CTH CTNNB1 CTNNBL1 CTNND2 CTNS CTPS1 CTPS2 CTR9 CTSB CTSK CTSL CTSO CUEDC1 CUL2 CUL7 CUTC CWC25 CXCL9 CYB561 CYB5A CYC1 CYCS CYP2R1 CYP4F11 CYTH3 DAG1 DAP DAP3 DARS2 DAZAP2 DBI DBN1 DBR1 DCAF17 DCAF6 DCAF8 DCHS1 DCLK2 DCLRE1A DCN DCP1A DCP2 DCPS DCTD DCTN1 DCTPP1 DCXR DDAH1 DDB2 DDX1 DDX10 DDX18 DDX19A DDX39A DDX50 DECR1 DEK DENND3 DENND4A DENND6B DEPDC5 DEPP1 DFFA DGKA DGKQ DGKZ DHRS3 DHX15 DHX32 DHX58 DIAPH1 DIP2A DIPK2B DKK3 DLAT DLD DLG1 DLG2 DLGAP5 DLST DLX5 DMAC2 DMXL2 DNAAF1 DNAAF2 DNAI7 DNAJC1 DNAJC10 DNAJC11 DNAJC17 DNAJC2 DNAJC9 DNMT3A DNMT3B DNPEP DOCK2 DOCK3 DOHH DOK3 DOP1B DPEP2 DPF1 DPH2 DPH5 DPYD DPYSL2 DRAM1 DRAP1 DRC3 DRC4 DRG1 DRICH1 DSCC1 DSE DSG2 DSTYK DTL DTWD1 DUS4L DUSP1 DUSP11 DUSP14 DUSP7 DVL2 DYNC1H1 DYNC1I1 DYNLRB1 DYRK1A DYRK1B DYSF E2F1 E2F8 E4F1 EAPP EBAG9 EBLN2 EBNA1BP2 EBP ECHDC1 ECHDC3 ECI2 ECT2 EDN1 EEA1 EED EEF1A1 EEF1D EEF1E1 EFCAB14 EFNA1 EFNB1 EFNB3 EFR3A EFR3B EGFR EGLN1 EHBP1 EHHADH EIF1 EIF1AX EIF2AK1 EIF2AK3 EIF2B4 EIF2S2 EIF3B EIF3F EIF3I EIF3J EIF4A3 EIF4B EIF4EBP1 EIF4G1 EIF4G2 EIF4H EIF6 EIPR1 ELAC2 ELAVL4 ELF1 ELF2 ELK3 ELMO2 ELN ELOA ELOC ELOVL1 ELOVL6 EMILIN1 EMP1 ENC1 ENO1 ENOPH1 ENTPD7 ENTREP1 EPAS1 EPHA2 EPHB4 EPOR EPRS1 ERAP1 ERBB4 ERCC6L ERGIC3 ERO1A ERO1B ERP44 ESM1 ESR2 ETFB ETV6 ETV7 EVI2A EVL EXD2 EXOSC10 EXOSC2 EXOSC7 EXOSC8 EXOSC9 EXPH5 EXT1 EZH2 F10 FAM111A FAM120A FAM131A FAM149A FAM169A FAM193A FAM216A FAM32A FANCA FANCC FANCL FARS2 FARSA FASTK FASTKD2 FASTKD4 FAT2 FBLN1 FBLN5 FBXL7 FBXO40 FBXO9 FCER1G FDFT1 FEM1C FEZF2 FFAR3 FGF12 FGF5 FH FHL2 FIBP FILIP1L FIS1 FKBP11 FKBP1A FKBP2 FKBP3 FKTN FLCN FLNA FLOT2 FLT1 FMNL1 FN3KRP FOLR3 FOSL1 FOXA2 FOXG1 FOXL2 FOXM1 FOXN1 FOXO3 FPGS FPR3 FRG1 FRMPD1 FRY FSTL3 FUT1 FXR1 FXR2 FXYD1 FXYD5 FXYD6 FZD1 FZD4 FZD9 G3BP1 G6PC3 GAA GAB1 GAB2 GABBR2 GABPB1 GAD1 GAGE1 GAL3ST4 GAS2L1 GAS6 GAS7 GBF1 GBP1 GBP2 GCAT GCC2 GCLC GDE1 GDF15 GDI2 GFI1 GGA2 GGNBP2 GGT5 GIMAP4 GIMAP6 GIPC1 GIPC2 GJC2 GLB1 GLDC GLG1 GLI3 GLRX3 GLS2 GMCL1 GMDS GMPPA GMPR GMPR2 GNA11 GNAI2 GNAI3 GNAS GNB1 GNB2 GNE GNG12 GNG13 GNPDA1 GNRH1 GOLGA2 GOLGA5 GOLGA8H GOT1 GPATCH2 GPATCH2L GPBP1L1 GPC4 GPD1 GPI GPN1 GPN3 GPNMB GPR137B GPR153 GPR157 GPR162 GPR20 GPR39 GPR4 GPR63 GPR87 GPRASP1 GPRC5A GPRC5C GPX3 GRAMD2B GRB2 GRB7 GRHPR GRIA2 GRIA4 GRIK1 GRIK4 GRIN1 GRM1 GRSF1 GRWD1 GSS GSTA1 GSTM3 GSTT2 GTF2A2 GTF2F1 GTF2H5 GTF3A GTPBP2 GTPBP8 GUF1 GUSB GYG1 GYS2 GZMM H1-10 H2AC6 H2AX HAAO HACD2 HACL2 HADH HAPLN2 HAT1 HAUS4 HBP1 HDAC2 HDAC6 HDDC2 HDGF HDGFL3 HEATR1 HEATR6 HECTD3 HERC4 HEXA HIGD1A HIKESHI HINT1 HIP1 HIP1R HIPK2 HIVEP2 HK2 HLA-DMB HMCES HMG20B HMGCS1 HMGN3 HMGN5 HMGXB3 HMOX1 HNRNPA2B1 HNRNPAB HNRNPC HNRNPD HNRNPF HNRNPK HNRNPL HOMER1 HOPX HOXA10 HOXB3 HOXB6 HOXB7 HOXC11 HOXC4 HOXC8 HPGDS HPS1 HPS4 HPSE2 HRAS HRH3 HS3ST3A1 HSBP1 HSD17B10 HSPA12A HSPA4 HSPA4L HSPA6 HSPA8 HSPB1 HSPB8 HSPBP1 HSPD1 HSPE1 HSPH1 HTATSF1 HTR2A HUWE1 HYAL1 HYOU1 IARS1 IBTK ICA1 ICAM3 ICAM5 ICE2 IDH1 IDH2 IDH3G IDS IDUA IER3 IFITM3 IFNAR1 IFRD1 IFRD2 IFT22 IFT74 IGF1 IGF2BP2 IGFBP4 IGSF6 IKZF3 IKZF5 IL10 IL11 IL12RB2 IL1A IL1R1 IL20RA IL36R IL36RN IL6 IL6ST ILK IMP3 IMPA2 IMPDH1 IMPDH2 INA INPP5A INPP5D INTS12 INTS15 INTS8 INVS IPO5 IQSEC3 IRAK1 ISOC2 ISYNA1 ITFG1 ITGA10 ITGA7 ITGAE ITGB1BP2 ITGB3BP ITGB5 ITGB7 ITM2A ITM2B ITPK1 ITPKB ITPKC ITPR3 IZUMO4 JAK3 JCAD JPH2 JPT1 JTB JUNB JUND KALRN KANSL2 KARS1 KAT5 KAT7 KAZN KCNG1 KCNH6 KCNJ2 KCNK10 KCNK15 KCNN3 KCNQ1 KCNV1 KCTD13 KCTD3 KCTD5 KCTD9 KDELR2 KDM1A KDM2A KDM3A KDM4C KDM6B KDSR KERA KHDRBS2 KHNYN KIAA0232 KIAA0930 KIF11 KIF13B KIF14 KIF1A KIF1B KIF20A KIF20B KIF4A KIF5A KIFBP KIFC1 KIRREL1 KL KLF13 KLF3 KLHL24 KLHL4 KLHL9 KLK1 KLK10 KLK7 KLRF1 KLRG1 KMT2B KPNA2 KPNA4 KRAS KRI1 KRT10 KRT18 KRT2 KRT31 KRT9 LAG3 LAMB4 LAMP1 LAMTOR2 LANCL1 LAP3 LARGE1 LARP1 LASP1 LAT2 LATS1 LAX1 LBP LBR LDAF1 LDHA LDHB LDLRAP1 LDOC1 LEPR LFNG LGALS1 LGALS2 LGMN LHCGR LHFPL6 LIG1 LILRB1 LILRB2 LILRB3 LILRB5 LIMS1 LIMS2 LIPE LIPG LLGL1 LMO2 LPCAT1 LPCAT4 LPGAT1 LPIN1 LPP LRIG2 LRP2 LRRC1 LRRC20 LRRC49 LRRC59 LRRFIP2 LRRTM4 LSAMP LSM2 LSM3 LSM4 LSM5 LSM6 LSM7 LTBP4 LXN LY6G6C LYL1 LYPD3 LYPLA1 LZTS3 MACROD1 MACROH2A1 MAD2L1 MAG MAGEF1 MAGI2 MAGT1 MAK16 MAN2C1 MANBA MAP2K2 MAP3K13 MAP3K3 MAP3K4 MAP4 MAP4K1 MAP4K2 MAP4K4 MAPK1IP1L MAPK6 MAPK7 MAPK8IP2 MAPK9 MAPKAPK2 MARK1 MARK3 MARK4 MAST1 MAT2B MAU2 MAX MAZ MBD2 MC4R MCF2L MCM3 MCM7 MCOLN3 MCPH1 MCUB MCUR1 ME1 MEAK7 MED1 MED20 MED25 MED8 MELK MEST METAP1 METAP2 METTL25B MFAP2 MFAP5 MFNG MGAT2 MGST3 MID2 MIF MINDY1 MIS18A MKI67 MKRN2 MLEC MLX MME MMP2 MMRN2 MN1 MNMIP1 MOBP MOCS1 MORC3 MPDU1 MPG MPHOSPH9 MPP1 MPZL1 MR1 MRFAP1L1 MRPL12 MRPL13 MRPL16 MRPL17 MRPL19 MRPL20 MRPL23 MRPL49 MRPL57 MRPL58 MRPS11 MRPS16 MRPS18B MRPS27 MRPS33 MRPS7 MRTFA MRTFB MRTO4 MSH6 MSL2 MSL3 MSMO1 MSRB2 MT1F MT2A MT3 MTA2 MTDH MTERF3 MTERF4 MTG1 MTHFD1 MTMR11 MTMR3 MTMR9 MTOR MTPAP MXD4 MXRA8 MYBL2 MYBPH MYCBP MYF5 MYO10 MYO16 N4BP1 N4BP2L2 NAA35 NAALAD2 NAB1 NAB2 NABP1 NABP2 NACAD NAGPA NAP1L2 NAT1 NAV3 NBN NBPF10 NCAPG2 NCF2 NCK2 NCLN NCOA2 NCOA3 NCOA4 NCOA6 NCOR1 NCR3 NDC1 NDC80 NDNF NDOR1 NDRG2 NDST3 NDUFA1 NDUFA3 NDUFB1 NDUFB11 NDUFB2 NDUFB7 NDUFC1 NDUFS1 NEB NECAP1 NEDD9 NEK1 NEK3 NEK4 NELFB NET1 NEUROD6 NF2 NFE2L2 NFIX NFKBIA NFKBIE NFU1 NFX1 NGFR NHERF1 NHERF2 NHP2 NINL NIPA2 NIPAL3 NIPSNAP1 NISCH NIT2 NLGN1 NLRP3 NLRX1 NMB NME4 NME5 NMI NMT1 NNAT NNMT NNT NOC2L NOC3L NOC4L NOD1 NOL11 NOL8 NONO NOP16 NOP56 NOTCH3 NOX4 NPDC1 NPM1 NPM3 NPRL3 NPY1R NR2C2 NR2F6 NR5A2 NR6A1 NRAS NRDE2 NRGN NSA2 NSD2 NSG2 NSL1 NSUN3 NSUN5 NT5C NT5DC3 NT5E NTAQ1 NTRK3 NUBP2 NUCB2 NUCKS1 NUDC NUDCD3 NUDT13 NUDT15 NUDT18 NUFIP1 NUMB NUP188 NUP43 NUP50 NUP54 NUP62 NUP85 NUP88 NXF3 NXPH3 OARD1 OGFOD3 OLFML1 OMG OR12D3 ORAI3 ORC2 ORC5 OS9 OSBPL2 OSBPL9 OVOL2 OXA1L OXLD1 OXSR1 P2RX7 P2RY2 P3H3 PA2G4 PABPC1 PACC1 PACS1 PACS2 PAFAH1B3 PAIP2B PAK4 PALB2 PALLD PALM PAPOLA PAQR3 PARD6A PARM1 PARP16 PARPBP PARVB PATZ1 PAXBP1 PBX2 PBXIP1 PCBP4 PCDH1 PCDH12 PCDHB6 PCDHGA3 PCGF2 PCID2 PCLAF PCLO PCM1 PCNP PCNX2 PCSK2 PCSK5 PCTP PCYOX1 PDCD2 PDE1B PDE4A PDE5A PDE6B PDE6D PDGFRL PDHX PDK2 PDK3 PDLIM2 PDS5A PDSS2 PDZD7 PEA15 PEBP1 PELI1 PELI2 PEMT PENK PEPD PER3 PEX13 PEX2 PEX5L PEX6 PFAS PFDN4 PFKP PFN1 PFN2 PGAP2 PGM1 PGM5 PGRMC1 PHACTR1 PHB1 PHB2 PHF24 PHF3 PHGDH PHKB PHLDA2 PHLDB1 PHTF1 PI4KA PI4KB PIAS3 PID1 PIERCE1 PIGP PIGR PIGT PIGV PIK3C2B PIK3CA PIK3R4 PIM2 PIP4K2B PITPNA PITPNB PITRM1 PKN1 PKNOX2 PKP4 PLA2G15 PLA2G4A PLAA PLCG2 PLCH2 PLCL1 PLD2 PLEKHF1 PLEKHF2 PLEKHG3 PLEKHO2 PLK1 PLOD3 PLP2 PLPP2 PLPP3 PLPPR4 PLS1 PLSCR1 PLSCR4 PLTP PLVAP PLXNA1 PLXNB1 PLXNB3 PMM2 PNISR PNMA2 PNO1 PNPLA4 PODXL2 POFUT1 POLA1 POLA2 POLB POLD2 POLDIP2 POLE2 POLE3 POLR1C POLR2D POLR3C POLR3D POLR3E POLR3F POLR3K POMP POP4 PPA2 PPARA PPAT PPFIA2 PPIA PPIE PPIF PPIP5K2 PPM1H PPP1CA PPP1CC PPP1R13B PPP1R17 PPP1R2 PPP1R37 PPP2R1A PPP2R2A PPP2R5E PPP3CA PPP5C PPP6C PPP6R1 PPP6R2 PRCP PRDM1 PRDM2 PRDM5 PRDX3 PRDX4 PRDX6 PRIM1 PRKAA1 PRKAA2 PRKACA PRKAG1 PRKDC PRKG1 PRKN PRKRIP1 PRLR PRMT5 PRPF4 PRPF40A PRPF8 PRRC1 PRSS16 PRSS22 PRSS23 PRX PSEN2 PSIP1 PSKH1 PSMA4 PSMA7 PSMB4 PSMB5 PSMB9 PSMC3 PSMD11 PSMD13 PSMD3 PSMD4 PSMD9 PSME1 PSMG1 PSMG2 PTBP1 PTGES3 PTH1R PTP4A2 PTPA PTPN1 PTPN2 PTPN9 PTPRH PTPRK PTPRM PTRH2 PUM2 PUS1 PUS7L PXMP2 PYCR3 PYGO1 QDPR QSOX1 R3HCC1 R3HCC1L R3HDM1 R3HDM2 RAB11FIP2 RAB1B RAB23 RAB26 RAB36 RAB4A RAB4B RAB5B RAB5C RAB6B RACGAP1 RACK1 RAD51 RAD51AP1 RAD51B RAD51C RAD9A RAE1 RALA RALGDS RALGPS1 RALY RAN RANBP1 RANBP3 RANBP6 RANGAP1 RAP1B RAP1GAP RAP1GDS1 RAPGEF3 RAPGEF4 RAPGEFL1 RASA2 RASA3 RASGRP1 RASGRP3 RB1 RBBP4 RBBP5 RBM14 RBM23 RBM25 RBM26 RBM28 RBM34 RBM41 RBMX RBP1 RBPMS RBX1 RCAN3 RCL1 RCOR1 RDH11 RDH5 REC8 REEP4 RER1 REST RETREG1 RFC2 RFC3 RGCC RGS1 RGS11 RGS14 RGS3 RHBDF2 RHBDL1 RHOA RHOC RHOT2 RIBC2 RIC3 RIC8A RIPK2 RLF RLIG1 RLN2 RMND1 RMND5A RNASE1 RNASEH2A RNASET2 RNF114 RNF122 RNF123 RNF170 RNF208 RNF31 RNPEP RNPEPL1 RNPS1 ROR1 ROR2 RPA3 RPAP1 RPAP3 RPIA RPL11 RPL13 RPL14 RPL17 RPL18 RPL22 RPL23A RPL27A RPL28 RPL31 RPL32 RPL34 RPL36 RPL36AL RPL39L RPL41 RPLP0 RPN1 RPN2 RPS12 RPS13 RPS14 RPS15A RPS19 RPS23 RPS27L RPS29 RPS4X RPS4Y1 RPS6KA5 RPS8 RPSA RPUSD2 RRAD RRAGA RRAGC RREB1 RRP15 RRP1B RSAD1 RSL1D1 RTF1 RTN1 RTN2 RTN3 RTP4 RTRAF RUVBL1 RUVBL2 RXRB RXYLT1 S100A10 S100A11 S100A13 S100B S1PR4 S1PR5 SAC3D1 SACK1E SACM1L SAE1 SAMD4A SAMM50 SAP30 SAR1A SAR1B SAV1 SCAF8 SCAMP3 SCAPER SCARB1 SCCPDH SCN3B SCN4A SCN8A SCNN1A SCRN3 SDC3 SDHAF3 SDHB SEC11A SEC13 SEC24C SEC61B SEC61G SECISBP2L SELENOT SELENOW SEMA4D SEMA6B SENP7 SEPHS1 SERBP1 SERINC1 SERPINB13 SERPINB2 SETD2 SEZ6L2 SF3A1 SF3B3 SF3B4 SF3B5 SFMBT1 SFT2D2 SFXN1 SGCB SGCE SGK2 SGPL1 SH2D3A SH3BGRL SH3GL1 SH3PXD2A SH3TC2 SHARPIN SHB SHCBP1 SHLD2 SHQ1 SIGLEC9 SIGMAR1 SIN3B SINHCAF SIPA1 SIRPA SIRT4 SKIC2 SKIC8 SLC12A9 SLC16A2 SLC16A4 SLC22A5 SLC24A2 SLC25A1 SLC25A20 SLC26A2 SLC27A2 SLC27A6 SLC29A1 SLC2A11 SLC2A5 SLC31A1 SLC31A2 SLC35A1 SLC35B1 SLC37A1 SLC39A6 SLC44A1 SLC52A1 SLC67A2 SLC6A11 SLC6A12 SLC6A14 SLC6A16 SLC6A8 SLC6A9 SLC75A1 SLC7A1 SLC7A4 SLC7A6 SLC7A7 SLC7A8 SLC8A1 SLC8A2 SLC9A2 SLCO1A2 SLCO1C1 SLCO2A1 SLCO4A1 SLFN12 SLIRP SLK SLTM SMAD2 SMAD9 SMARCA4 SMARCB1 SMARCC2 SMARCD2 SMC2 SMC5 SMCHD1 SMG5 SMPX SMURF2 SNAI2 SNAP23 SNAPC1 SNAPC4 SNCB SNED1 SNF8 SNRK SNRPB SNRPB2 SNRPC SNRPD1 SNRPD3 SNRPE SNRPF SNRPG SNRPN SNUPN SNW1 SNX1 SNX13 SNX17 SNX27 SNX4 SNX6 SOAT1 SOCS3 SORCS3 SOS1 SOX4 SPA17 SPARCL1 SPATA2 SPATA6 SPATS2 SPC25 SPDL1 SPG11 SPIDR SPINT1 SPOCK3 SPON2 SPRED2 SPRING1 SPRY2 SPRYD7 SPTBN5 SQLE SREBF2 SRP54 SRP72 SRPK1 SRRM1 SRRT SRSF3 SRSF6 SS18L2 SSB SSBP1 SSNA1 SSPN SSR1 ST3GAL1 ST3GAL5 ST8SIA3 ST8SIA4 STAMBP STAP2 STAT2 STEEP1 STMN1 STN1 STOML2 STON1 STRN STRN4 STUB1 STUM STX11 STX7 STXBP3 STYK1 STYXL1 SUCLG2 SUGP1 SULT1A1 SUN1 SUOX SUPT16H SUPT20H SUPV3L1 SUSD4 SUV39H1 SUZ12 SYMPK SYNCRIP SYNE1 SYNJ2 SYNPO SYNRG SYPL1 SYT5 SZT2 TAB2 TAC1 TACC3 TACSTD2 TAF10 TAF11 TAF4B TAGLN2 TAGLN3 TARBP2 TARDBP TARS1 TASOR2 TATDN2 TAX1BP3 TBC1D15 TBC1D16 TBC1D4 TBC1D5 TBC1D9 TBCD TBL2 TBPL1 TBX5 TBX6 TCEAL2 TCEAL4 TCERG1 TCF12 TCF15 TCF4 TCF7L1 TCIRG1 TCP1 TDG TDP1 TECR TEFM TENT4A TEP1 TES TEX14 TEX264 TEX30 TFAP2A TFB2M TFDP1 TFEC TFG TFPI2 TFRC TGFBI TGM3 THAP12 THAP3 THBS2 THNSL1 THOC7 THSD7A THY1 THYN1 TIE1 TIMCC TIMM8A TIMM8B TIMM9 TIMP1 TIMP2 TINF2 TJP3 TKT TLE1 TLK2 TLR3 TLR5 TM6SF1 TM9SF2 TM9SF3 TMBIM6 TMCO1 TMED1 TMED10 TMEFF1 TMEM106C TMEM109 TMEM11 TMEM115 TMEM147 TMEM14A TMEM151B TMEM158 TMEM160 TMEM183A TMEM230 TMEM38B TMEM53 TMEM59L TMEM74B TMEM80 TMEM8B TMEM94 TMF1 TMLHE TMPO TMX1 TMX2 TNFAIP2 TNFRSF10D TNFRSF21 TNFRSF25 TNFRSF4 TNFSF14 TNFSF8 TNK1 TNN TNNI3 TNNI3K TNPO1 TNRC6B TOB2 TOGARAM1 TOM1L1 TOMM34 TOMM70 TOP2A TOP2B TOX4 TP53 TP53AIP1 TPD52 TPD52L1 TPGS2 TPI1 TPM1 TPPP TPSB2 TPX2 TRA2A TRA2B TRADD TRAF3IP3 TRAPPC3 TRAPPC6A TRIAP1 TRIB1 TRIB3 TRIM2 TRIM21 TRIM22 TRIM23 TRIM28 TRIM3 TRIM37 TRIM38 TRIM46 TRIO TRIP11 TRIP12 TRIP13 TRIP6 TRMT112 TRNAU1AP TRO TRPC1 TRPC6 TRPS1 TSC22D2 TSFM TSG101 TSGA10 TSHZ2 TSKU TSLIG2 TSLIG3A TSNAX TSPAN15 TSPAN2 TSPAN4 TSPAN5 TSPAN6 TSPO TSPYL4 TSR1 TSR2 TSR3 TTC23 TTC31 TTC4 TTF1 TTI1 TTI2 TTLL1 TUBA1B TUBB TUBB6 TUBG1 TUBG2 TUFM TULP4 TUSC2 TUSC3 TWF1 TWF2 TXLNA TXN2 TXNDC9 TXNL4A TXNRD1 TYMS TYR TYRO3 U2AF2 UAP1 UAP1L1 UBA3 UBA5 UBA52 UBA7 UBAP1 UBAP2L UBE2C UBE2D3 UBE2G1 UBE2L6 UBE2M UBE2N UBE2S UBE2V2 UBE3C UBIAD1 UBL3 UBL5 UBR4 UBR5 UBXN1 UBXN2B UCHL1 UCK2 UGCG UIMC1 UNC50 UNC5B UNC93A UNC93B1 UPF1 UPF2 UQCRB UQCRC1 UQCRC2 USF2 USO1 USP1 USP22 USP33 USP34 USP39 USP49 USP6NL USP7 USP8 UTP11 UTP20 UTP3 UXT VANGL1 VAT1 VAV2 VCL VDAC1 VDAC2 VDAC3 VEGFA VEGFB VGLL4 VHL VIM VNN2 VPS11 VPS13C VPS26A VPS37C VPS45 VPS4A VPS8 VRK1 VRK3 VWA1 VWA5A WAS WASHC4 WDFY3 WDR26 WDR3 WDR41 WDR43 WDR6 WDR74 WDTC1 WFDC1 WFDC2 WIZ WNT6 WRAP53 WTAP XCL1 XDH XPNPEP2 XPNPEP3 XPOT XRCC6 YAF2 YARS1 YEATS4 YIPF1 YME1L1 YRDC YTHDF2 YWHAB YWHAH YWHAZ ZBED1 ZBED2 ZBTB14 ZBTB17 ZBTB44 ZC3H13 ZC3H4 ZCCHC24 ZEB2 ZFC3H1 ZFP36 ZFP36L2 ZFP37 ZFPL1 ZFR2 ZFTRAF1 ZFYVE26 ZKSCAN3 ZMIZ2 ZNF10 ZNF135 ZNF189 ZNF200 ZNF212 ZNF225 ZNF235 ZNF254 ZNF282 ZNF35 ZNF354A ZNF384 ZNF391 ZNF395 ZNF428 ZNF442 ZNF460 ZNF484 ZNF500 ZNF550 ZNF571 ZNF592 ZNF609 ZNF646 ZNF675 ZNF688 ZNF696 ZNF750 ZNF770 ZNF821 ZNF839 ZNHIT3 ZPR1 ZSCAN9 ZWILCH ZZZ3
